Gene lists read by software from the paper's tables and supplementary files (Rummagene). Names were converted to human gene symbols, whatever the organism studied; row order is not kept.

Genes (15): TNF, CCL5, IVL, TP53, HEY1, CSHL1, AQP3, CDKN1A, ITGB4, FLG, CDKN2A, KRT1, HES4, KRT10, HES1
Column: pone.0080179.s001.docx-0-GENE
Caption: DNA oligonucleotide primers used in the study. (DOCX)  Click here for additional data file

Paper: PMC3832656
